Source: Rummagene, which extracts columns of genes from supplementary tables. Genes are given as human symbols even where the study used another organism, and not in the table's order.

Genes (1172): AKR1C2, GCN1, H2AC17, TNFRSF21, LAMC1, RBM22, CMC4, UQCRQ, CLEC11A, RPP25, HSBP1, H2BC14, ANKRD1, MRPS6, MIA3, MRPL35, PSMA1, CYCS, SOS2, RBM14, ATP6V1C1, RPN1, ACBD3, LCOR, TMEM17, CDC73, CXCL3, RFC3, NUCLEOLIN, ECHS1, TIMM44, POR, SLC35E1, H1-4, LTV1, ITM2B, MBTPS2, S1PR3, FOXD1, RNF187, SF3B4, TALDO1, QSOX2, RPL27, HOOK3, WDR43, LIN7C, UTP23, MAP1B, EIF2B2, RAB14, RNF130, RAD50, DDX10, SOD1, FBXO33, CCL2, ATP5PO, SPCS1, PLAAT4, HEATR5A, RMND5A, BEAN1, B4GALT5, EXOSC6, NRAS, SH2D6, ATRN, INTS5, PAPOLB, NR2F1, NOP58, EID1, LDOC1, AHR, GHITM, ZFC3H1, IFITM1, TDP2, RAB8A, ZNF34, PIGS, GSTZ1, KRR1, CHP1, RPS11, DRAP1, CDC37L1, ARSB, RNF114, MMGT1, BAIAP2L1, SETD5, ADH5, MRPS23, SERTAD1, DBR1, CALR, PRPF19, BTG1, SLFN5, PRPF39, MTREX, H3C3, PNO1, SNRPF, GLO1, UTP3, ATP5F1B, KCTD15, TSPYL1, H2BC15, FZD4, NEFL, FZD5, CDKN2C, UTP20, ERGIC2, MAGT1, PFDN1, BICD2, PARD6B, TNS4, H2AC20, H4C1, EXOSC3, WWC3, HIRA, GABARAPL2, BRIX1, RPTOR, DSG2, TRIM25, GID8, LCMT2, COX6B1, TMX1, RPS25, GNB2, SPX, ZC3HAV1, MCM5, GABARAPL1, FTL, RAB21, TIMM17A, SRFBP1, SMC3, H3C12, MRPL16, H2BC11, LGALS1, ORMDL2, IFNL2, CHMP4A, EIF5B, EHD2, HSPA9, BLTP3A, DTX3L, TSNAX, NFIL3, DCHS1, DDB1, H2AC15, PHLDA1, RUSC2, KIDINS220, GDI1, RCC1L, DNAJA2, TRIR, CCN2, VAMP3, LAMTOR1, RPS6, NFKBIB, ATP5PB, CYSTM1, SPEN, SMARCA5, CRTAP, MRPL54, MT-ND6, RPL23A, SPCS3, TICAM1, RGP1, AREG, MYDGF, VCP, IDI2, SUCLG1, UBLCP1, H4C9, HSPA6, PA2G4, AARS1, SF3A1, ZNRF2, ANGEL1, EMC3, PSMC2, POLE, PC, NHERF1, PAXX, EIF5, RPS29, HMGA2, H4C13, ARL6IP5, WASL, SPPL2A, ZNF14, PATZ1, ACMSD, SNRPD1, SLC5A3, GNG11, GEMIN6, NUDT21, TWSG1, BATF2, P4HB, ATP6V0A2, TXNDC12, AQR, EPRS1, RARS1, GJA1, RPS23, JUN, EIF3H, GNAQ, SLC2A1, OXA1L, STX12, RBM3, RPLP1, CMIP, MED9, SERINC1, H2AC11, SDE2, CELSR3, WDR3, UQCRC1, PSMC4, EXT1, TMEM167A, TAF7, APC, ZNF791, SEL1L, ELMO3, EMC7, ADGRF4, HS2ST1, ARG2, DNTTIP1, SDHB, ID1, EP400, ALMS1, OSGIN1, COXFA4, H3C2, SIX4, GOLT1B, GDF5, S100A10, SLC35F6, RPL37, PSMB1, EHD1, RAB39A, EPM2AIP1, SPTSSA, LGI2, PHKG2, OTUD1, APOOL, STRIP2, ACTB, MRPL3, ZFAND2A, PIK3CA, TIMMDC1, IER3IP1, TTC39B, SACK1G, EIF1B, PSMA7, KPNA4, MRPL17, STUM, YJU2, DNAJB11, IPO9, THAP1, EMP1, SLC9A9, NOL9, TSPAN13, GALNT10, PTPN9, RPL30, SRSF3, PPIL1, PANK3, SMCR8, PTPN14, POLR3B, UBC, UQCR11, CCDC134, ABHD8, CXCL8, PERP, NTN4, MOSMO, PPID, KANSL2, THOC5, PLPP3, NCAPD2, MGAT5B, ZBED6, FMO5, PGRMC2, NDUFS3, PYGB, GRPEL1, RBCK1, SMG9, YTHDF1, CCDC6, SMNDC1, FUNDC1, UBE2Z, MPHOSPH10, PCDH9, NUS1, VCPIP1, UBE2G1, H1-3, TUBA1B, TEX261, H4C16, ERH, CDC20, KHDC4, CNTNAP3, SLC25A5, TOMM70, EIF4A2, PLOD3, VIM, VTI1B, STC1, MAP3K20, EEF2, TM9SF2, ESYT2, H3C13, DESI1, HSPB1, FEM1A, RFK, C3, IRAK2, COQ10A, TIMP1, SHF, ACTR1A, RPA1, MBD2, TOMM20, H4C5, NIFK, H3C10, ZXDB, ATIC, AKIRIN2, RAB3GAP2, PI4K2A, DYRK3, HACD2, CLIC4, CHD2, UBE2B, FAM220A, ATP6V1D, OAS1, TP53I13, PRR11, CBX1, ATP13A1, MED28, DNAJB9, MCM6, SF3B5, SLC4A2, FAM162A, ZBTB6, ASF1A, TGFBI, WDR37, EIF1AX, RNF11, PDRG1, CETN2, ITGA1, RRAGA, RPL12, NDUFA9, SOX4, NOCT, ZNF622, MAF, HADHA, RSL24D1, IGFBP6, SFRP1, ANXA1, FCGBP, PNN, TENT5A, NOA1, CNKSR3, ATXN7L3B, ME1, STC2, MYO5B, ABCF2, AGR2, IFT57, ABTB2, H3-3B, CYB5B, KDM7A, PPP2CB, ALDH2, NACC2, TPR, RNASEH1, PMM2, EGFR, PRR7, MN1, CHERP, CSNK2A3, GRWD1, NEIL3, C17orf67, NFKBIA, SLC39A1, SYNJ2BP, POLR1F, EMC10, IER2, CLK4, XPNPEP3, TIPRL, KRT81, HSPA4, MRPL51, LMNB2, MMADHC, PPDPF, KDELR1, SPRYD3, ZNF503, NADK2, SVEP1, LIMD1, PHLPP1, PKDCC, ZNF721, MAP3K2, PDIA3, H2BC13, VSIR, SOCS1, EMC2, KIF11, HDAC9, PMAIP1, MKNK2, TRIO, MRPL15, SELENOW, IPO7, MYC, SELENOI, GSTP1, EGR1, RPL4, TMEM123, GET4, PNP, VPS16, SLC35F5, CTSC, SLCO1B3, LAMC2, DYNC1LI1, KCTD5, NOC2L, ERP44, NDUFB1, EIF2S3, MT-ATP8, CFL1, MRPL19, AASDHPPT, DPY19L4, APMAP, PLP2, SBDS, OSBP, CYTH3, PUM3, ARL3, TXNDC17, CDC23, H2AC6, SRRM2, COIL, RPL36AL, CREBL2, CMTM6, KIF4B, IGF2R, PIGK, CH25H, H4C8, PIEZO1, POLR2K, DUSP5, LMAN1, SIM2, GINS2, DNAJB1, LGR4, STK35, PELO, DDX60, BCL9L, GTPBP4, POLR1A, MEGF9, STARD7, PCYOX1, ZMAT2, YWHAG, VPS33A, CHMP4B, PNMA1, COPS5, SELENOK, MYO1E, IFIT5, NTPCR, PRAF2, RBMX, GBE1, ASB7, HNRNPA0, TNNI1, ANP32B, GOT1, EIF2S1, HAPSTR1, CCNB2, H4C2, URB1, SSU72, HDGFL3, MOCOS, TSKU, ZFPL1, METTL25, DDX23, CAVIN2, RAB11A, PPM1G, ARF6, FASTKD5, CAND1, CIRSR, BUB1B, C12orf75, UBR1, ARL8B, KLF2, MSC, H2AC14, MTHFR, TMEM170B, NNMT, MTHFD1, TCIM, TACO1, EREG, FAM216A, KIF1B, HTT, NCOA7, TPP1, CEBPZ, GNS, RPS27L, SDHAF2, NSMAF, NUP188, SLC25A37, MAPK1, RRP7A, MRPS16, MRPS7, RPL23, HSPA14, CNIH1, UBL3, RIGI, ATXN7L1, PSMD14, TRIM5, TIGAR, CDKL5, PPIL4, ZBTB18, RTCB, SND1, NDUFB2, E2F4, NKX2-3, HSP90B1, ATP6AP2, S100A11, C11orf58, POLI, CAVIN1, BRWD1, SHH, TMED9, TMEM256, SLC12A7, LGALS3BP, MACF1, GCC1, IGFBP4, C10orf88, GPR39, NDUFAF2, PARP14, OAS2, SFT2D2, SPIN1, DDIT4, C1QBP, HECTD4, HPRT1, MORN2, RP2, LRFN3, RTF1, RPL35, MARCKS, CCNA2, MED10, SMIM26, BCAS2, DR1, ALKBH3, NBEAL1, NDUFAF8, TNFSF9, SPSB1, UTP14C, PLPBP, PISD, DCUN1D3, ANP32A, CKS2, NDFIP1, SEC61B, CDCA5, YWHAQ, NGRN, KLHL9, JUNB, KLHL11, ALB, CUTC, LAPTM4A, SLCO5A1, GBP1, ICE2, TMEM47, H2AC16, KIF22, DNTTIP2, SKIC3, SLC7A11, CLDN1, ANXA5, FTSJ3, POMP, FGF2, HELZ2, PRIM1, ARF4, ABCA3, SDC4, IER5, TBC1D9, ASPM, FOXN2, PPP1CC, H2AC12, CREB3, SHTN1, FTH1, RAP2B, H3C7, COPG1, CHMP1B, ZNF776, UCHL1, GRPEL2, ASB1, PLEC, IRS2, INA, DDX20, LSM8, SEC61A1, PTPN1, IDO1, PPIB, UBXN4, ZFP36, EMD, HERC5, FOS, PTGS2, TNFSF8, SRCAP, RRP36, SCCPDH, SESN2, RPF1, PSMD9, EEF1A2, H1-2, IFNL4, TAF10, DCAF7, TIMM10B, MANF, CXCL5, DCAF13, CAT, LYSMD2, HGH1, C6orf62, RAB7A, KCTD1, PRPF38A, SZT2, CTR9, EIF3A, ATXN1L, CNPY2, RPS13, SYNPO2, LAMP2, PYM1, NFKBIE, LOC105369669, METTL2B, SF3B3, CALM2, MPV17L2, MRPL32, DNAJC14, GNAI3, VPS4A, CASTOR2, TIMM13, ATP6V1A, CXCL10, GTF3A, TMSB10, FUCA2, CATSPERG, SH3RF1, FBXO43, UBE2N, SRPRB, TMEM18, GAPDH, COL4A2, PTPN12, NDUFA13, TMEM181, RASSF9, COL6A1, STAT2, H2AC21, PLEKHA3, TMED10, SOX18, DDRGK1, DHTKD1, H3-5, RPL24, ERN1, TENT5B, BUB3, HELLS, MSH3, ZNF148, PGK1, TMEM265, ATP6V0E1, MIB1, RPL7A, MUC13, PPP1R15B, DDX60L, HES1, IL1A, CDKN1B, NTS, CCDC127, PCBP1, PREP, DYNLT3, GNAZ, HSPA5, PSMD3, ZFP36L2, TTLL5, CREG1, RAB11B, H2AC13, SRP19, FZD1, CTSD, PTCD3, EFCAB14, TMX4, LRRC47, FGD6, HSPA13, ACOT9, STXBP3, EMILIN1, KDELR2, PLCD3, NAT14, TXNDC5, TAPT1, PPP1R15A, GTF2F1, SOCS3, IRF9, PHAX, GPAA1, ARRDC4, ZXDA, TAF1D, SCAMP4, UBB, POLR3A, PPP6R1, ITGA5, MICA, DYRK2, CCNI, IFNB1, ZNF324, RNF141, SNAPC1, MTG1, GNA11, MRPS15, SELENOS, GPR62, TAF9B, MED12, DDX1, AGGF1, LAMTOR5, NMT1, DUSP1, NDC80, MRPL12, PPA1, EDC4, CIAO1, GHSR, EIF3G, MLPH, USP34, IARS2, NHLRC2, ALDH1A1, ALDH1B1, C5orf15, COQ9, SLC4A5, SMAD4, ZNF275, SPTBN1, ETV5, COX7C, UFL1, SPR, H1-0, COMMD3, H2AC8, BCL3, BLMH, SP100, VTN, ADAM17, PML, TOP1, MT2A, RAB32, TEAD1, DSP, INIP, UNC119B, PTGER4, H2BC26, PPIA, PSKH1, SLC4A1AP, EXOC8, BOP1, EEF1A1, ATP1B1, JTB, SMIM13, RPS21, ENTPD7, LBR, CCDC93, TRIM16, CTU1, SIAH2, NOP53, RNF168, CYB5R1, PTGES3, DNAJC18, TLN1, POLR2A, SCD, AKR1B10, BCCIP, SMIM15, POLR2D, CCNB1, IFNL3, TRMT10C, CENPH, PSMD7, GDF15, PSMB4, TRMT61A, SERPINE1, H3C1, HSPE1, ULBP3, TAF1L, NAA30, MTPAP, IFI44L, WDR36, GPRC5A, GFER, PDAP1, WDFY1, RSL1D1, REEP3, PIK3R4, H2BC3, EIF1, RACK1, DUSP3, MRPL13, IL10RB, FBXO45, ENO1, DNAJA1, TNFRSF12A, KLLN, BLVRB, SF3B6, ISG15, NUAK2, IFIH1, B4GALT1, TRHR, PRDX6, IFFO2, ZNF710, UQCRC2, BHLHE40, XPO5, HEATR1, CCND1, BTG2, PSMA2, MEX3C, SMARCE1, SF3A2, KLF9, MAN2A1, IRF2, RHOB, RPL37A, SHQ1, MMP7, CXCL2, CACUL1, NACA2, DDX18, RPLP2, CRIPT, RAD21, AAK1, PPP2CA, TRIM28, XRCC5, COTL1, ING1, CAV1, IFITM2, DCBLD2, NEUROG3, POLR2G, PARP1, PDE4D, GABARAP, KLHL25, RPS5, NDUFA1, IFNL1, ZNF134, H2AZ2, BRCA2, TRIM21, TRIM56, COX7B, LAP3, CSTF3, SAMHD1, GGA1, DDN, KLF16, ASCL5, PURB, H4C3, PARP9, COPS6, PGRMC1, PLCG2, CSNK1G1, CCN1, PKM, TMED7, MAML3, EIF4EBP1, GMFB, SNRPB, SLC25A35, EEF1G, CDC5L, DYNC1H1, H2BC12, CDK4, FHIP2A, TMEM65, KDM5A, GOT2, DAD1, GBP4, ETV3, NOG, HINT3, TRAM1L1, EPN3, PPP3R1, ATP2A2, CRKL, ZNF22, INSL4, ETNK1, IFIT2, RAB39B, ICMT, EIF3E, ARL1, MAP1LC3B, RPL5, H1-10, ATP6V1G1, HLA-A, HNRNPF, LMAN2, CTSZ, SLC18A2, ATP5MC2, RYBP, PDLIM1, XAB2, ERO1B, HSPB8, OGFR, EIF3I, DCUN1D2, SNIP1, REEP5, PHIP, TRUB1, TEKT5, SPAG5, H4C4, FOXC1, COX8A, MFAP1, RAB10, PSMD8, FOXD2, CS, PRRC2B, TIFA, LLPH, TUBB4B, DBX1, DDOST, RND1, CCNJ, MT-CYB, EBP, WBP11, DENR, CCDC71L, IFT140, GINM1, SAMTOR, RPS12, RGS2, POM121C, C8orf33, BMP4, ERCC6, RSBN1L, LRRC59, RPS4X, NOP10, SLC31A1, MAK16, H3C11
Column: 12864_2019_5835_MOESM4_ESM.xlsx-Table_S5-EV_mRNAs_significantly_FDR_0_05_logFC_1_altered_in_response_to_WNV_infection_comparing_to_mock_EVs
Caption: fold change (LogFC) > 1) altered levels of 73 miRNAs (Fig. 3a, Additional file **4**)  Table S1. EV miRNAs significantly (FDR<0.05, logFC>1) altered in response to WNV infection comparing to mock EVs. Table S2. EV miRNAs significantly (FDR<0.05, logFC>1) altered in response to IFN-alpha treatment comparing to mock EVs. Table S3. EV sncRNAs significantly (FDR<0.05, logFC>1) altered in response to WNV infection comparing to mock EVs. Table S4. EV sncRNAs significantly (FDR<0.05, logFC>1) altered in response to IFN-alpha treatment comparing to mock EVs. Table S5. EV mRNAs significantly (FDR<0.05, logFC>1) altered in response to WNV infection comparing to mock EVs. Table S6. EV mRNAs significantly (FDR<0.05, logFC>1) altered in response to IFN-alpha treatment comparing to mock EVs. Table S7. GO terms associated with mRNAs exhibiting decreased levels in EVs secreted by WNV infected A549 cells. Table S8. GO terms associated with mRNAs exhibiting decreased levels in EVs secreted by IFN-alpha treated A549 cell. Table S9. PCR primers used in the study. (XLSX 349 kb)

Genes (625): ATG2B, SELENOS, ZCCHC24, SOS2, GBE1, SLC18A2, GRPEL1, XPNPEP3, SF3B6, RPS13, SMARCA5, AREG, FARSB, HS2ST1, FGD6, SEC22B, MTREX, TIGD2, MIA3, ZBED4, RPL5, PTPN14, H4C3, SIK2, SLC4A5, RPF1, ZNF148, RAD21, EREG, SPPL2A, EIF5B, KIF11, LGALS3BP, PSMB4, RSL24D1, MAPK1, TPR, RBM8A, TLN1, HSBP1, UBE2G1, DDX23, PPP6R3, H4C2, SLC2A4RG, TAF1D, SMIM13, PPP2CA, ATP6V1A, COX19, STC1, SMARCE1, TRIM25, RFLNB, PDE4D, EPM2AIP1, FGF2, ARL6IP5, RAD50, SYNJ2BP, LONRF2, TMX1, PCDH9, KLF16, PRKX, H4C4, SHTN1, RBMX, SAMHD1, PARP9, SLC2A3, AGGF1, IRF2BPL, MMAA, EPRS1, PLCXD3, CLIC4, MAP3K20, MEGF9, CYB5B, P3H4, IPO7, NBEAL1, B3GALT6, DSCC1, LIN7C, FOXO3B, H3C4, SFT2D2, UTP3, TOP1, ASPM, TMEM258, DENR, RSBN1L, ZXDB, MRPL17, IARS2, SHF, KRR1, MAP3K21, MRPL19, TIMD4, LOC107986982, IRS1, HOXA5, ZFP36L2, RAB22A, DYNC1H1, SPTLC2, NPTX2, ZXDA, PRIM1, WBP11, INIP, TMED9, HSPD1, EP400, ONECUT2, NDUFAF8, TBC1D9, KIDINS220, H1-3, DBR1, PSMC2, MMADHC, RPL24, IFT57, RCOR3, MAP3K2, CHML, ZBED6, RSL1D1, HAPSTR1, SMAD4, HSPA4, TRIR, KCNV2, H3C11, H2AC16, TMEM47, QPCT, PPIL4, PARP14, ZNF451, NOM1, ZNF395, H2BC13, IFIT5, FASTKD5, USP6NL, HSPA2, RIGI, RRS1, SERINC1, SLFN5, SP100, IFIT2, NDUFA9, IFI44L, CHMP1B, TMEM123, PHIP, RIPK1, TMCO6, TRIM56, TMEM87B, ICE2, ACOT9, H3C10, FZD5, WDFY1, MAF, PURB, UTP20, RBBP7, LAMP2, STAT2, NGRN, EEF1A1, H2AZ2, EIF1B, RPA1, MRPL15, HERC5, SFT2D3, NACC2, GID8, METTL2B, INA, SIM2, ASF1A, NTN4, ANP32A, ZNF721, ZNF800, LAP3, CAVIN2, H2BC26, SHB, PEX13, H2AC14, RFC3, FCGBP, PTPN9, HEATR1, RCC1L, POLG2, NHLRC2, HACD2, CLEC11A, C8orf33, BRWD1, EEIG2, RASSF9, CCDC71L, TMEM185B, SLC5A3, MRPS6, TMEM170B, C17orf67, H1-2, C1QL1, PMM2, IL10RB, RPS29, H2BC14, RARS1, THAP2, DSP, CIAO1, DYRK2, CHST14, H3C13, ZFC3H1, CDC23, PA2G4, HDGFL3, ZBTB6, CACYBP, CYCS, UFL1, RAB21, FAABTP, HNRNPA0, GPR62, MGAT1, NOP58, PDK4, MACF1, TULP3, UNC119B, VPS33A, RNF168, BAIAP2L1, DDX18, ORMDL2, TCIM, SLC31A1, PNMA1, EIF1, DOCK5, IFITM1, ECHS1, CMTM6, IFIH1, PTPN1, GFOD1, GET4, AQR, LSM8, IRF9, NUS1, ETV5, PPIA, ATP6V0A2, TTC39B, RAB3GAP2, PLA2G12A, ZNF614, BUB3, SPCS3, ATP1B1, CSNK2A3, LCOR, SLC35F5, COX7C, MTRF1L, CACNG8, DYNLT3, RAI1, DDB1, CYTH3, GBP1, EIF1AX, CASTOR2, OAS2, CCND1, LSM11, KLHL9, CBY3, KLHL15, EIF3G, WWC3, ARF4, MEX3C, SH2D6, SLC9A2, PCYOX1, MRPL13, TNFRSF12A, H2AC12, CSTF3, TMEM181, MRPS23, SLC25A29, PKD1L1, MOB3B, CREBL2, MRPL38, NEIL3, MTHFR, EMC2, SMCR8, MIB1, FOXC1, FZD4, KIF1B, PPP1R15B, URB1, IRF2, DUSP3, IGF2R, CMC4, H3C7, BUB1B, ISG15, TWIST1, CDC5L, H1-5, MTPAP, PDZD8, PRR11, RPL23, BLTP3A, CLK4, TIMM10B, AAK1, REEP5, HSPA14, UTP11, KDM5A, WDR43, HBEGF, NDUFA13, ATP6AP2, ANKRD1, DSG2, ALX4, LIMD1, TCEANC2, PPM1A, ZCCHC18, DUSP16, DNAJB2, MSH3, DR1, PARD6B, ZNF367, MTA3, SEMA3C, TNFRSF10D, BRCA2, IPO9, TOMM20, OAS1, SCD, EIF2S3, CEBPZ, HINT3, REEP3, ADAM17, ZNF503, TMED10, MED28, IRS2, MMP7, CCDC134, QSOX2, PNN, LRRC58, GPATCH2, LMNB2, FAM162A, SIX4, PLEKHA3, CDC73, MT-ATP8, MON1B, ATP5PB, ENDOD1, PGBD4, TENT5A, CAMK2N1, CCDC127, TM9SF2, MCM6, GAN, DYRK3, H3C3, UBE2N, FBXL18, RNASEH1, SPTBN1, CNPY2, PHAX, NAA30, NDFIP1, PPP1CC, ZYG11B, PNPLA3, ATXN1L, PURA, RIF1, ENTPD7, CSNK1G1, RPS23, LMAN1, RAB39A, KLF9, PARP1, H2AC15, CCDC9B, FBXO33, CRIPT, TEAD1, H2AC13, RBM14, RNF141, TTLL5, OPN3, BATF2, CNIH1, SPEN, LAMC1, B4GAT1, HHEX, LYPD3, VCPIP1, ARF6, USP34, ATP2A2, NSMAF, SH3RF1, H2AC17, NDUFAF4, MBLAC2, ARB2A, H2BC3, UBXN4, MRPL35, GTPBP4, ATRN, MYO1E, PSMA6, POLI, SPSB1, RAD18, H2AC11, NIFK, TRMT10C, TBCC, EGFR, MMGT1, MEX3B, H2BC11, XRCC5, ZNF324, DAD1, KBTBD7, SHH, WDR37, SBDS, WDR36, RBCK1, PLCD3, GCN1, LGR4, SMC3, AGPAT5, PRPF38A, UTP23, YTHDF1, NCOA7, SPG7, ME1, PANK3, GOLT1B, RPL27, SPIN1, FBXO45, MAGT1, PTGS2, OARD1, MSL2, CDKN1B, DDI2, DCAF13, HTT, CDKL5, SOX4, AKIRIN2, NDUFB1, CCDC6, CRTAP, GGA2, PHLPP1, COTL1, TIMMDC1, MAK16, CKS2, FZD7, FHIP2A, IRF1, SEC61A1, SPTSSA, PPID, PARD6G, RNF26, TOMM70, NADSYN1, GBP4, HOOK3, H3C2, H4C8, MAN1A2, RPS12, VCP, ATP6V1C1, ARRDC4, APOOL, NOL9, RRP1B, GNAQ, ESYT2, NDUFAF2, HELLS, CXCL5, H4C5, TIMM17A, RPL4, IDI2, SRPRB, MED10, RMND5A, LEPROTL1, TMEM167A, TIGAR, AASDHPPT, CUTC, VTI1B, MFAP1, PLPP3, ZNF275, AP3B1, ERGIC2, ETNK1, EMC3, RRP15, DTX3L, SLC45A4, CACUL1, NFKBIE, MBTPS2, ERCC6L, BCCIP, SELENOI, RAB14, PTCD3, PDK3, MRPL51, UBL3, HIRA, YWHAG, SLCO1B3, GMFB, NUDT21, NOG, RNF213, C3orf80, TMEM65, CAVIN4, NANP, OTUD1, TXNDC12, EIF3A, COX7B, MT2A, HSP90B1, ASB7, FOXK1, C6orf62, SLC7A11, SPTLC3, FUNDC1, ALDH1A1, RYBP, FZD1, PSMD7, ZNF791, PSKH1, ABHD17C, GPATCH3, YIPF4, IDO1, NDC80, DNAJC18, PSMA1, BICD2, MFHAS1, MRPL27, EIF4A2, TBCK, RPS21, DDX60
Column: 12864_2019_5835_MOESM4_ESM.xlsx-Table_S6-EV_mRNAs_significantly_FDR_0_05_logFC_1_altered_in_response_to_IFN-alpha_treatment_comparing_to_mock_EVs

Paper: PMC6558756
